Paper: PMC6273950
Gene lists read by software from the paper's tables and supplementary files (Rummagene). Names were converted to human gene symbols, whatever the organism studied; row order is not kept.

Column: molecules-21-01411.nxml--Cytokines
Caption: vascular endothelial growth factor (VEGF) and tumor necrosis factor (TNF)-α decreased after the treatment (**Table 4**)  Comparison between the fluorescence intensities (FI) evaluated in treated and untreated cells for the 27 cytokines in terms of fold changes and p-valuesPDGF-ββIL-1βIL-1raIL-2IL-4IL-5IL-6IL-7IL-8IL-9IL-10IL-12IL-13IL-15IL-17EotaxinFGF basicG-CSFGM-CSFIFN-γIP-10MCP-1MIP-1αMIP-1βRANTESTNF-αVEGF
Genes (15): IL17A, VEGFA, IL10, IL5, IL15, IL2, CCL2, CXCL10, IL6, IL9, CCL5, IL13, IL4, IL1RN, IL7
